Gene lists read by software from the paper's tables and supplementary files (Rummagene). Names were converted to human gene symbols, whatever the organism studied; row order is not kept.

Genes (35): CCR8, CD163, CD1C, CD2, CD3E, CD68, CD86, CD8B, CEACAM8, FOXP3, GZMB, HAVCR2, IFNG, IL10, IL13, IL17A, IL21, IRF5, ITGAM, KIR2DL1, KIR2DL3, KIR2DL4, KIR2DS4, KIR3DL1, KIR3DL2, LAG3, MS4A4A, NRP1, PDCD1, STAT1, STAT4, STAT5B, STAT6, STIM1, VSIG4
Column: ijgm-14-8047.nxml--Immune_Cell_Type
Caption: cells, M2 macrophages, monocytes, neutrophils, T cell exhaustion, Tfh cells, Th1 cells, and Tregs (**Table 3**)  Correlation Analysis of DLEU2 Expression with Molecular Markers of Immune CellscorB cellDendritic cellNRP1CD1CHLA−DPA1HLA−DRAHLA−DQB1HLA−DPB1MonocyteCD86MacrophageIRF5VSIG4MS4A4ACD163Natural killer cellKIR3DL2KIR3DL1KIR2DS4KIR2DL4KIR2DL3KIR2DL1NeutrophilsITGAMCEACAM8T cell (general)CD3ECD2TregFOXP3STAT5BCCR8T cell exhaustionLAG3HAVCR2GZMBPDCD1CD8+T cellCD8BTh1STAT4STAT1IFNGIL13Th2STAT6STAT54Th17IL17ATAMIL10CD68TfhIL21

Paper: PMC8593347
